Source: Rummagene, which extracts columns of genes from supplementary tables. Genes are given as human symbols even where the study used another organism, and not in the table's order.

Genes (6): LRP5 PRKCSH SEC63 PKD2 PKHD1 PKD1
Column: v1.xml-Table_1-Mutated_genes; v1.xml-Table_2-Gene

Paper: PMC4526263
